Source: Rummagene, which extracts columns of genes from supplementary tables. Genes are given as human symbols even where the study used another organism, and not in the table's order.

Genes (28): ABAT, ABCD1, ABHD3, ACADM, ACAP1, ACP5, ACTN4, ADAM28, ADAMTS3, ADRM1, AICDA, AIF1, AIM2, AKT3, ASB2, ASGR2, ATM, B3GAT1, BTN2A2, CBX6, CCL3L1, CCR2, CD22, CD70, CREB5, CYP27A1, GIPR, IL17A
Column: Table1.xlsx-Sheet1-V2

Genes (27): ADAM12, AHCYL1, AHNAK, AHSA1, APOL3, AQP9, AXL, BIRC3, C1QC, CASP3, CCL1, CCNA2, CD101, CD14, CD180, CD72, CDA, CDK5R1, CFP, CPA3, CSRP2, CYBB, DAB2, DDX55, IL17RA, SMCO4, TBX21
Column: Table1.xlsx-Sheet1-V3

Genes (27): ADAM8, ADCY9, ALDH1A2, ARHGAP10, ASGR1, BRIP1, BST2, BTN3A2, C1GALT1C1, C2CD4A, C5orf15, CAPG, CASQ1, CCL14, CD109, CD2, CD79B, CDKN3, CHST15, CLEC5A, CMA1, DAPK1, DDX17, DYRK2, IRAG2, NIBAN3, PDCD1
Column: Table1.xlsx-Sheet1-V4

Genes (28): AHCYL2, ALDH3A2, AQP3, ATP10D, BCL6, BLK, C1orf54, C2CD4B, CCL20, CCL23, CCL3L3, CCT6B, CD1D, CD300E, CD86, CDH2, CDHR1, CLCN5, CNPY3, CTSG, DLC1, F13A1, FCRL1, FOSB, FOXP3, HIGD1A, RPL37A, S100A12
Column: Table1.xlsx-Sheet1-V5

Genes (28): ALCAM, ALDH9A1, APOBEC3A, ARHGAP15, C3AR1, CA2, CARD8, CCL26, CCL4, CD19, CD200, CD207, CD37, CNPY4, CRTAM, CXCR4, DARS1, DCAF12, DNAJC12, ENPP1, FCER1G, FCRL3, IDH3A, ITGA4, NOTCH3, PGGHG, RRP12, UPK3A
Column: Table1.xlsx-Sheet1-V6

Genes (28): ACTG1, AKR7A3, ALOX15, B3GALNT1, BMI1, CASP5, CCL18, CCL5, CCR5, CD300LB, CD302, CD3D, CD83, CPM, CREB1, CSF2RA, DOCK9, DRC2, DUSP6, DYNLL1, FCER1A, FCGR2A, FCGR3B, FCRL5, GPR183, IL3RA, L1CAM, MS4A1
Column: Table1.xlsx-Sheet1-V7

Genes (28): AMT, ANXA5, ATP5F1B, BBS12, BZW2, CCNB1, CD160, CD209, CD3E, CD84, CEACAM3, CNR1, CRTC2, CTSZ, EXOSC9, FCGR2B, FCN1, FCRL4, FCRLA, FGF7, GNAI1, GPR137B, GPRC5C, LIPA, MAGED1, MMP25, NR4A3, TNFRSF17
Column: Table1.xlsx-Sheet1-V8

Genes (26): ARL1, ATP5MG, ATP6V1B2, BST1, CCR7, CD33, CD3G, CD55, CD63, CNR2, CRTC3, CXCL1, EZH2, FCGR3A, FGF2, FKBP4, FTL, GRIN1, HAL, HDAC9, IL17C, LAMP3, LRP1, MYC, NUCB2, ST3GAL6
Column: Table1.xlsx-Sheet1-V9

Genes (28): ATIC, ATP6V1A, CD151, CD36, CD69, CFL1, CFLAR, COL4A1, CSF2, CYTH1, DEPDC5, DUSP2, EIF1, FERMT3, GDE1, GLUD1, GNG7, GPR18, HDGFL2, HLA-DQA1, HLA-E, HSPA6, IL17F, INKA2, LRRC42, NRP2, OFD1, RUNX2
Column: Table1.xlsx-Sheet1-V10

Genes (28): ATP5F1A, BCL2L1, CD47, CD8A, CDK5, CEBPA, CMKLR1, CYLD, DAXX, DAZAP2, EIF4A1, ESCO2, FFAR2, GM2A, GPSM3, HVCN1, IL17RC, IL34, ITGA9, KLRC1, KRT86, MARCO, MICAL3, OGT, OSBPL1A, PDE6C, PORCN, SORL1
Column: Table1.xlsx-Sheet1-V11

Genes (28): ADA2, C1QB, CAPZA1, CD48, CETN3, CTBS, DAPP1, DGKH, ELMO2, ETS1, FPR1, FUT4, GUSB, IL10RB, IL17RE, IL18BP, MAK, MLST8, MMP12, NCOA4, PDE4B, PDIA4, PKD2L2, PSMC4, RNASE3, RUBCN, SOX5, SPIB
Column: Table1.xlsx-Sheet1-V12

Genes (27): CD52, CLEC10A, CSE1L, CXCR1, DLL4, ELMOD3, EXO1, FCRL6, FPR2, FYN, GPR65, HLA-DOB, ICAM2, IL1RN, IL23A, IL4R, KLRF1, LILRA5, MNDA, NCF1, NEFL, PHLDA1, S100A4, SERTAD2, SNURF, STAT5A, UPP1
Column: Table1.xlsx-Sheet1-V13

Genes (26): CD53, CLEC4A, DPYD, ENTPD5, EXOC6, FLT3LG, FRAT2, GEMIN6, GLIPR1, HIVEP2, IL21R, IL32, IL5RA, ILDR1, ITGAL, LGALS1, MRC1, NOL11, PDGFRL, PLA2G4A, RDX, SIGLEC8, SIRPA, SPCS3, STAT5B, STEAP4
Column: Table1.xlsx-Sheet1-V14

Genes (28): CCNA1, CD59, CSF1R, ERBB3, GNLY, GPR27, GSS, GZMM, IARS1, ITGAM, KIR2DS1, LAMP2, LONRF3, MAPK7, MARCKSL1, METTL21A, MGAM, MS4A6A, NTRK1, P2RY10, P2RY14, PNOC, PTGS1, RAB27B, RRAGD, SLC6A4, TLR9, TMED2
Column: Table1.xlsx-Sheet1-V15

Genes (27): BTNL8, C5AR2, CD6, CEACAM8, CTSS, DACH1, ENG, F11R, FCRL2, GPT2, HAPLN3, IFITM2, ITK, KIR2DS2, KLHL7, LILRB5, MBP, PARVG, PELO, PTGS2, RARA, RBMS3, REPS1, SH2D6, SP100, TACSTD2, TOGARAM2
Column: Table1.xlsx-Sheet1-V16

Genes (26): BACH2, CD68, CLIC2, CXCR2, DAPK2, EGR3, FCAR, GZMA, HLA-DMB, INPP5F, ITGB1, KIF11, KIR2DS5, KLRG1, KRT80, MMP15, NOS2, PLEK, PSAP, RNASE2, RNF125, RNF128, SCG2, SYNM, TNIP2, TXNIP
Column: Table1.xlsx-Sheet1-V17

Genes (26): ABCA1, ADGRE3, CAVIN2, CD7, COX7A2L, CR2, CYRIA, DPP4, GZMH, HLA-DPA1, HSPA4, IGF1, ITGB2, KNTC1, LAMC1, MS4A2, PILRA, PNPLA6, PRSS23, PTGER2, RAB38, SIGLEC1, SRA1, STAP1, TMPRSS3, TNFRSF10C
Column: Table1.xlsx-Sheet1-V18

Genes (23): ABCB1, BASP1, CD96, CREB3L4, FASLG, GATA3, GZMK, HLA-DPB1, HSPB6, ITGA2B, KLF5, LCORL, LRRC32, NUF2, PLAU, PTGES2, PTGIR, SIGLEC14, TAGAP, TCL1A, TMBIM6, TNFRSF11A, TNFRSF6B
Column: Table1.xlsx-Sheet1-V19

Genes (23): ADAMTS12, AKNA, BIRC5, CFHR3, CSF1, CSF3R, FCGR1A, GABARAP, IFI16, IGSF6, IL2RB, ISM2, LMNB1, LSP1, MC5R, PQBP1, PRC1, S100A8, SIGLEC6, ST8SIA4, TOX4, TREM1, ZCCHC2
Column: Table1.xlsx-Sheet1-V20

Genes (21): ANK1, ARHGAP25, CDC25C, CHRM3, CSNK2A2, FN1, GPX1, HK3, ITIH2, LCK, LIME1, MICA, NDUFB9, PSAT1, S100A9, SLC18A2, STAB1, TAL1, TEX264, TREML1, UBA52
Column: Table1.xlsx-Sheet1-V21

Genes (20): AMPD2, ANKRD22, CCL21, CDC7, CLEC7A, CSTA, FSTL1, IKZF1, KDM4C, KRT23, LTK, MPL, MPZL1, NCAM1, PKM, RGS1, RHOA, TFEC, ULBP1, VNN1
Column: Table1.xlsx-Sheet1-V22

Genes (18): B3GALT2, CD27, CENPF, CLTB, COL23A1, CSTB, FABP1, FES, FUCA1, KIR2DS4, NCR2, NFKBIA, NKG7, PROK2, RTKN2, SFXN3, SLC25A37, TIPIN
Column: Table1.xlsx-Sheet1-V23

Genes (18): C1orf162, CAMTA1, CD38, COL4A4, CTPS1, CXCR6, FABP5, GBP3, KIRREL3, NPL, NRP1, PIK3IP1, RALB, SAMSN1, SETD7, SIRPG, TNFSF14, TPK1
Column: Table1.xlsx-Sheet1-V24

Genes (17): CCR9, CLEC17A, COL5A3, CTSD, DHFR, FADD, FZD2, GLS2, PDCD1LG2, PTRH2, RETNLB, SDCBP, SELL, SIK1, SMAD4, TREML4, UQCRB
Column: Table1.xlsx-Sheet1-V25

Genes (17): CD40, CLEC9A, DAB1, EVI5, FST, GASK1B, GRB2, MFAP3L, NFATC2IP, PDCD6, RNF141, STX4, TIMM13, TRAT1, TRIB2, USP9Y, VNN2
Column: Table1.xlsx-Sheet1-V26

Genes (15): CLECL1, DLEU7, GATA2, GSTA4, HNMT, LST1, MICB, MINPP1, PRDX1, PTGDR2, SEC14L1, TRADD, WIPF1, XPO6, ZAP70
Column: Table1.xlsx-Sheet1-V27

Genes (13): BCL2, CLEC4C, DOC2B, GMPR, HELLS, IFT80, KIR2DL1, MSRB1, RAE1, RPS24, SLC15A3, VIM, ZCRB1
Column: Table1.xlsx-Sheet1-V28

Genes (11): CD4, CDC5L, EMP1, EMP3, HDC, IL26, KIR2DL3, RAET1E, RPS7, TNFAIP2, XRCC6
Column: Table1.xlsx-Sheet1-V29

Genes (10): CD300LF, F12, FGF18, HEY1, KIR3DL1, LAIR2, NME8, RPS9, SIGLEC7, UBD
Column: Table1.xlsx-Sheet1-V30

Genes (9): ABTB1, ACTR3, DBNL, FRMD4A, FURIN, FUT5, HOXA1, KIR3DL2, SIGLEC9
Column: Table1.xlsx-Sheet1-V31

Genes (9): CCL13, CRYBB1, FZR1, GAB3, HS2ST1, KLHL21, NCR1, RAB1A, TYRO3
Column: Table1.xlsx-Sheet1-V32

Genes (7): CHST12, FOSL1, GATM, HRH1, HS3ST1, PHRF1, SLA
Column: Table1.xlsx-Sheet1-V33

Genes (7): BCL11B, CLIC3, GFPT2, HLA-DQA2, IGFBP5, TSLP, WNT5B
Column: Table1.xlsx-Sheet1-V34

Genes (6): CDH3, GPR25, IVNS1ABP, KANK2, SIGLEC5, SLC7A7
Column: Table1.xlsx-Sheet1-V35

Genes (6): GREM2, KIR2DL2, LDB3, MYL6B, SLAMF9, SPP1
Column: Table1.xlsx-Sheet1-V36

Paper: PMC13518550
